Source: Rummagene, which extracts columns of genes from supplementary tables. Genes are given as human symbols even where the study used another organism, and not in the table's order.

Genes (676): AGMAT MDN1 MRPL13 NT5C1A HSPB8 AP5S1 RCOR3 ADCY6 ESYT2 HEMGN SMARCAL1 ABRACL KLF6 CCDC174 FGF17 LACTB2 CPEB2 TADA2A AGR3 HMHB1 PTPN3 CIMIP2C CYP51A1 ZNF134 HACD4 HCN1 PSMA6 GGCT DLGAP5 SIRPG ESPL1 TAS2R60 DNMBP RAD9A IDH3B TFDP2 BICDL2 FPR3 RNASEL OR2C3 PAX9 KIAA0513 COL11A1 GZMB FAM114A2 APEH IL2RB SELENOK ART5 COL13A1 TMEM258 DCAF16 CELA2A ANGPTL1 KRT23 ZBTB34 NAT10 FOXJ2 ANKRD44 IL12B HAO2 ACBD4 AARSD1 XK MATN1 OR51B5 BRINP3 LRP4 PGGHG MNX1 CLEC4A FOXE1 HIC2 LAMB4 SLC25A36 SERPINB2 AMACR CYP2F1 RAD54B WDHD1 SPMIP3 PPP1R3A C1QTNF3 CLDN14 MBD2 ZNF280A CEP85 DOP1A LPO MYDGF FKBP1A PON3 DDI2 SMYD4 C6orf47 MTERF1 NUP35 SIRAL2 SNAPC5 ZSWIM2 TSC22D1 EAPP TRMT6 EWSR1 FAM120AOS GNG12 PPIL6 COL12A1 STK16 ZNF791 ZBTB20 HOXC4 KIAA0753 EGFL8 APOO FAM131B TUBA3D SCML4 EPSTI1 EIF4G3 ADGRF1 NRBF2 RD3 NAA40 RERGL NYAP1 LY86 OR5A1 CDK5RAP2 OR51I1 THG1L PNPLA6 MPC2 CD3G PHACTR4 EP300 ATAD5 SIGLEC9 TRMT11 MPDZ PTCH1 FCRLA WDR26 TNF UBXN11 ETAA1 SLC60A2 REEP3 RPRD1B NLRC4 IL17RC DNAJC15 AP2A2 ANKS3 FUT3 WNT2 DMRT3 SLC7A13 TRIP10 MPST CD300LG AGPAT1 NCAPG2 RAB38 PNMA3 PAK4 ZNF24 CLBA1 PLA2G6 ISCU ZMYM2 VTI1B KLK14 PRELID3A PAWR HEBP1 COLGALT1 INSIG2 MFN1 CKB ARFGAP2 ARHGAP6 IQUB WNT16 NOC3L RBBP7 ALKBH8 USP33 SCAF11 EML2 ANKDD1A ANKMY2 PABPC4 PLG CBLL2 MBL2 RNF125 PEX11G BEGAIN CLDN19 BEND6 MCAM SHROOM4 SOCS5 SP7 FIBCD1 PIP4P2 SLC6A17 RANGAP1 RAB8A LSM4 HDAC5 SUSD4 KDM5B KLHDC8B SEMA3D CLXN BEND5 PLA2G12B RPA1 EXOSC7 FOXN1 DIRAS1 SLC35F2 DHFR HMGCS2 NUP62CL P2RY6 ZNF471 MFGE8 IRF2 ULK3 VHL S1PR3 CMC2 POF1B NOX5 WDFY1 PAH MAP3K14 SLC9A8 RASSF8 SYT3 XPA KCNV2 OTP NALF2 CD22 TMUB2 SCD TAS1R1 KDM2A CMBL PLEKHM2 NFIX PEBP1 KATNAL2 UBE2D3 POLR2L SPAG6 ACTR8 MYO5C NFATC1 ANP32B MED6 KANK4 C3AR1 DCAKD GPR50 TCTN2 MEIG1 SESN2 BLTP3B JRK SYT11 RPS6KA5 KIF2C FBXO38 CASP2 AP3B2 SLC38A9 DEGS2 SPINK9 UBTF ACTR6 TNFAIP6 POFUT2 VPS4A ARHGEF18 MTIF2 PLCD3 XDH BTBD10 TOM1 GET1 HRG TRMO LCE1C EFTUD2 ADRA1D AP2A1 TBX15 GPD1L MTBP CRHR2 TRIP13 ZNF107 HOXC6 MED18 ERVFRD-1 TNNI1 LANCL1 WDR81 SPDL1 SEC14L2 LRP8 APRT SPINK7 GIT2 TKT TJP3 ZDBF2 BID UQCC1 SPATA2 KCNC1 VDR KCNE2 PLEKHB2 PTCRA XRCC3 ABCA4 ANOS1 ASB16 ITGA7 CLCA4 RBP4 LPCAT2 HEXIM2 S100A8 MRPL51 ARMC10 PLSCR2 MAP7D2 GRIA1 OR4D6 RALGPS2 SLCO6A1 FAM234B CCL25 AQP8 PARP12 KRT3 MAGOH LCN10 SLC45A2 GMEB1 COL6A1 RFX6 PABIR3 NLRP3 C8A OR5D14 ENTR1 ARID3C FUT2 HTATIP2 FMOD SLC13A1 PLEKHA1 ZNF280B ITGB7 CPN1 KLF11 ZDHHC6 IFI16 ZIK1 PLEKHG7 CIBAR2 CLCF1 PKIB IFT70A EEA1 ZFP28 HDHD2 GINS2 AKAP9 PSMC5 IL31RA RPL7L1 GPR65 TAPBPL TRAF5 ZNF782 MAG ADAM19 KRT33B ZKSCAN5 OPALIN PUF60 HADHB ETV1 ALG5 MYADM FAM3D AEN SULT1C2 HEYL YDJC POLR3D HELB ARID2 CBR1 CD8B FXR1 NDUFAF2 NDUFAF6 LMNA ADGRB1 RAB15 PLEKHB1 RHOT2 MAP3K15 COQ10B OR51B6 TNFSF13B CWC25 ARHGEF28 RELA GBGT1 KMT2A CAMK2B CPEB1 ACSS2 A2M GPR139 DIPK1C MCM5 VAX2 KLHL30 BRME1 XRCC4 ZNF436 IL15 LRRC15 NR1H3 DDA1 ARHGEF2 MTERF3 B4GALNT4 TERF1 SAR1B AAAS ABCC2 F2 CCDC170 CPXM1 RHBDD3 OR4L1 ZNF787 LGR6 EPHA8 GALNT8 HMGXB4 MORC4 VSTM1 CITED2 WDSUB1 SPMIP4 SPZ1 CDC40 CLK4 TOR1A FADS1 ZC3H15 TMEM40 MBD1 CYP8B1 COPS7A LSM11 PRDM11 ZNF500 VSIG1 CDADC1 ILF3 FADS3 CCL27 CSTPP1 AP1S3 OR5A2 ARAF OR51V1 NFIB TMEM184A OR2D3 KIF18A POMP ANLN GALNT11 SNX6 SLC44A2 PDCL2 ZDHHC7 OTX1 DHX8 INHA CCAR1 JAGN1 MAP6D1 ZNF789 CDS2 SERPINB10 AGPS C14orf39 APOBEC3A PPP2R5A FBXO9 ZNF683 IGFBP6 HROB RND1 SMAD5 PKN2 DCUN1D4 TMEM67 CYP3A43 MSH3 WASF1 ATF7 MYRF LALBA ERLIN1 YTHDF2 SERINC5 DNAJC16 CPA2 CPN2 SMAD7 SFRP4 YWHAH TTC22 RPAP3 APOOL LARP4 SGO2 CBLN2 TESK2 WNT9B PUM3 ZNF211 ZNF655 CCL11 MOSPD3 BRMS1 BRCA1 CAPG SPATA9 SYAP1 MSANTD4 CD302 TNNT2 MMP25 BCO2 BCL2L2 PTGES2 CXXC1 CHRNA10 NYNRIN CHMP4A NOAZFP IPO5 TMEM151A NOP9 PPP4R1 SNPH LRIG2 CEBPE ST8SIA2 CZIB OVCH2 CCDC83 REG3G ADCY4 SEC22A GPAT4 HOXA4 DYNC2I1 DNAAF8 APMAP PAPOLA MAP1S RNF114 PMF1 RNPEP NR1H2 APOH FOLH1 SERPINA1 TMIGD1 BHLHE40 SELENOH STRADA SERPINA10 AIMP2 SYNRG ADH1C ATP6V1A EMC3 REEP5 HMGCR CNPY3 SVBP CPS1 MVB12A CKAP5 PC ENAM POLR2C OTUB1 MYL10 IL10RA BTBD3 RBM41 NAA10 SAXO6 CFAP65 TRPM7 MYO1F SIGLEC15 KHDRBS1 DCAF13 NKIRAS1 CCND2 UBE3D AGA PEX6 MYH3 CST1 CYLC2 ATL2 RPGRIP1L PBX2 NFKBIA SLC29A2 TRH SLC25A44 ALKBH7 CWF19L1 AP3D1 C2orf76 ATP6V1H USP28 FLNA ST8SIA5 SPATA2L CHIC1 SRFBP1 RRN3 NIBAN3 PLCG1 THNSL1 MARK3 ITGA8 CEP63 FBXO24 RILP CDC5L MSI1 SLC38A2 FSTL3 VPS11 LOXL4 USP5 INIP TMEM14A DCAF7
Column: DataSheet_1.xls-plink_set-SET
Caption: with P = 7.21E-05. Detailed information about the 5% significant genes is described in **Supplementary Table 1**  Click here for additional data file

Paper: PMC7077504
